Paper: PMC12591375
Gene lists read by software from the paper's tables and supplementary files (Rummagene). Names were converted to human gene symbols, whatever the organism studied; row order is not kept.

Column: v1.xml-TABLE_1-Unnamed_0; v1.xml-TABLE_2-Unnamed_0
Genes (6): GRK1 GRK2 GRK3 GRK4 GRK5 GRK6
